Paper: PMC6821171
Source: Rummagene, which extracts columns of genes from supplementary tables. Genes are given as human symbols even where the study used another organism, and not in the table's order.

Column: gkz747.nxml--Unnamed_2
Caption: resulting peptides were analyzed with a nanoscale liquid chromatography–coupled tandem mass spectrometry (LC-MS/MS) system (50,5**1**)  LYAR-associating proteins involved or expected to be involved in transcriptionSUPT16HSSRP1SUPT5HSUPT4H1RTF1CTR9LEO1WDR61PAF1AFF4MLLT1CDK11BCSNK2A2CSNK2BTOP1DDB1TOP2AXRCC5SAFB2SAFBBRD4BRD2BRD3C14orf166PELP1MATR3TAF15GTF2F1BCLAF1YLPM1TCOF1IWS1SUPT6HMTA1SATB2MAXSLTMTCF20ILF3SAP30BP
Genes (40): SUPT5H, MAX, XRCC5, SAP30BP, RTF1, YLPM1, SATB2, SUPT6H, AFF4, TOP2A, GTF2F1, TOP1, BRD3, RTRAF, BRD4, SUPT16H, SKIC8, SLTM, TAF15, SAFB2, CSNK2A2, DDB1, MLLT1, CSNK2B, PELP1, TCOF1, BRD2, SSRP1, IWS1, MTA1, LEO1, CTR9, CDK11B, SAFB, ILF3, TCF20, MATR3, BCLAF1, SUPT4H1, PAF1
